Paper: PMC3403216
Source: Rummagene, which extracts columns of genes from supplementary tables. Genes are given as human symbols even where the study used another organism, and not in the table's order.

Column: IJEB2012-207958.nxml--Gene
Caption: Y chromosome (MSY) contains only 19 genes that can be traced to ancestral autosomes (**Table 1**)  Copy number and expression profiles of MSY genes in primatesSRYRBMYRPS4Y1RPS4Y2HSFYKDM5D5 (T)ZFYDDX3YUTYEIF1AYCYorf15ACYorf15BUSP9YTMSB4YAMELYNLGN4YTBL1YPRKY1 (B)Total:DAZCDYXKRYBPY2PRYVCYPCDH11YTGIF2LYTotal AG aTotal AF bGrand Total:
Genes (20): AMELY BPY2 DAZ1 DDX3Y EIF1AY KDM5D NLGN4Y PCDH11Y PRY RBMY1A1 RPS4Y1 RPS4Y2 SRY TBL1Y TGIF2LY TMSB4Y USP9Y UTY VCY ZFY
